Paper: PMC9492718
Gene lists read by software from the paper's tables and supplementary files (Rummagene). Names were converted to human gene symbols, whatever the organism studied; row order is not kept.

Column: 41467_2022_33248_MOESM6_ESM.xlsx-df5_groupAB0_4p0_01_1_012622-Unnamed_3; 41467_2022_33248_MOESM6_ESM.xlsx-Sheet1-geneName
Caption: enucleated tumors on the other arm was significant (p < 0.01). We further identified 3**2**  Supplementary Dataset 2
Genes (172): GAREM2, SENP8, SDK1, SORCS2, MYO1C, AKAP13, CDR2L, DNAAF5, ZFR2, FAM107A, AXIN2, CACNA1H, PRKAR1B, MMP17, CAB39L, FMN1, MNX1, ANK2, ALPL, PPP1R18, LMO4, RACGAP1, GBF1, CBFA2T3, DOK3, GMIP, AFF1, DDC, MPP7, ST3GAL2, ATRNL1, SMIM24, ILDR2, PSD3, TACC2, KCNN1, ASPH, DROSHA, FZR1, BLTP1, IL1R2, NTN3, AKAP12, MOB3C, CCDC88C, DDOST, MAD1L1, FGF17, MACF1, CEP76, BCL11B, IGFBP4, SAMD7, IQSEC1, OSBPL5, RUSC1, BPNT2, EBF3, CYBC1, CABP7, RASA3, TIAM1, XPO6, FHL3, GUCA1C, SLC24A5, POP7, KRABD3, PRKCZ, PHF20L1, RAPGEF3, CDHR5, RSPH1, FGGY, ROBO3, S100P, COPG1, SKIC2, MUC21, TRAPPC9, PYY, CEP83, FBRSL1, SEPTIN9, COL11A2, ATAD3C, HCN2, ARHGAP44, PIP4K2A, SLC50A1, ANGPT1, TFF1, CMTM7, CAMKV, FGFR1, DTNBP1, SHROOM3, ZMIZ1, MAST3, BFSP2, ZRANB2, TULP4, TRAK1, ARHGEF28, CCDC18, MPP2, ADAMTS14, PATZ1, TRMT9B, MZF1, PWWP2B, SLC25A30, NCAM1, TNNC2, NSF, GSTA4, KCTD4, TRAF3, STAU2, GTF3C1, CARNMT1, FBXL13, MAP4K1, TCEANC2, CHST11, FAM174B, LY75, NCKAP5, RNF122, EPOP, NHLH1, LIME1, CRHBP, NOC2L, ESAM, PTGS2, IL34, CHST15, PSMD1, SLC20A2, HUNK, TRABD2A, NKX3-2, DRAXIN, GP5, ITPKB, EOGT, BRF1, WHR1, RPS6KA2, DNM3, ACTB, SKI, TBC1D24, PRKAG3, ST8SIA2, AJAP1, PLCG1, RFFL, CACNA1G, SORBS2, KRT3, SEMA4C, CA7, SND1, BRINP3, SEMA6D, GRIN1, DSCAM, NOSIP, MAP3K8, CHCHD6

Column: 41467_2022_33248_MOESM5_ESM.xlsx-Sheet1-geneName
Caption: promoter or gene body regions by comparing normal retina and primary RB samples (Fig. **1**)  Supplementary Dataset 1
Genes (280): DPYSL5, EPHB4, ZNF695, PRKG1, ALOX5, FGFR1, XAF1, KCNK3, KCNIP1, ITGB5, RNH1, PCDHB2, TFF1, KEL, SMTN, TNS3, JDP2, CYP26B1, TYMS, DLG2, KCNA3, NPR3, TMEM151B, E2F7, B4GALNT1, NT5E, PCDHB11, NAALAD2, RXRG, WEE1, DNMT3L, CHRNE, ZYG11A, AQP5, SYK, MYEF2, MBNL2, SEMA6D, CD1C, HES6, RFC4, MCM3, MATK, DOC2A, HMGA1, NCAPH, KCNH3, KPNA2, PKMYT1, TMEM132E, RIBC2, FOS, CHRNA5, TMC8, ZBTB9, SGMS1, ABLIM1, GALNT8, CYP2W1, ADORA1, PRDM5, BMAL2, CCDC33, KIRREL2, SIX6, BEND3, TP73, P2RX6, BCHE, VAX1, GPRIN1, TACC1, ZNF681, ABI3, CDKN2C, KCNN1, GATA4, ADAM33, PRAME, TCF7, FOXN3, MEIS2, INHA, EMX1, MPP3, RBP7, KCNK2, KCNS1, UST, VARS2, PARVA, IGDCC3, LCORL, LBR, SMAD6, APBB2, COL25A1, GATA5, MYCN, GNG4, THRB, TMEFF1, GALNT2, OAS2, NAT1, SYCP1, CCNE1, FBN3, AKAP5, TYMP, CDH22, PDGFRA, FBXO32, BTBD17, NANOS1, TACR1, INSM1, ATOH7, SMC2, PKP1, KIFC1, CLN6, CLDN10, CDH24, CDKN2A, SLC24A5, HMGB2, LRRTM4, PRICKLE2, NXPH1, VANGL2, TREM2, SALL1, RAB27B, NFIX, NFAM1, CCHCR1, MCM7, NEIL3, CORO6, NPL, RRM2, COMP, PRC1, COLEC12, ARL4C, TMEM132C, CHST8, STRA6, COL2A1, EBF4, DBF4, SLC9A2, CCNA2, SLC2A10, PTPDC1, DPP4, GADD45B, HS3ST3A1, PABPC1L, CACNA2D3, COL5A3, NPHS1, SP5, CDCA2, ZBTB16, PLAC8, SLMAP, HADHB, FANCG, NKG7, ACHE, TAF1B, CELSR3, LRFN1, SCUBE1, PTPRG, INTS7, MNX1, FCHO1, FOXP4, TAFA2, ST8SIA2, GFRA2, E2F2, PHF19, COL8A1, APOC1, UHRF1, CHEK1, KIF18B, CLEC4G, NMU, RAPGEF4, SLC5A5, PDE4B, NEDD9, TCF19, SLC2A13, EGF, GPD2, GPR19, TUBB3, SLC26A8, ZNF679, LMO1, NCAPG, IGF2BP1, SKA2, KIAA1217, GPC2, SCN3B, FXYD3, DHH, CCDC88B, NOTCH1, RASGEF1B, EGFLAM, ETV3L, MANEAL, MCM5, EHMT2, ENTPD5, DCT, GRM2, ME3, ROBO2, TFAP2B, PTGER1, AIM2, LOXL4, CRYBA2, CEL, ZBTB8B, PLEKHA6, PARD3B, CENPN, CHRNB4, SLC44A5, DCHS2, NUSAP1, VXN, AEN, SOX11, INPP5A, MYH14, CRHR2, HIF3A, FEV, REC8, PDE5A, SERPINA10, TEX14, CHGA, EYA2, CDK1, ZNF257, CPLX1, LMO3, ELN, BRCA1, BBX, RAD51AP1, ESPNL, HOXC9, PDE4DIP, LRRC55, NAV3, KCNF1, MC1R, NCOA3, SPN, HOXC4, ST6GALNAC3, BFSP1, KY, EGFR, FRAS1, WDHD1, ITPRIPL1
